Paper: PMC3823397
Gene lists read by software from the paper's tables and supplementary files (Rummagene). Names were converted to human gene symbols, whatever the organism studied; row order is not kept.

Column: ijo-43-05-1385.nxml--Symbol
Caption: involved in carcinogenesis and proliferation (e.g. phospholipase A2, GDF-3) are inhibited (Table I and **II**)  Phytoestrogen-induced gene expression profiling in NTera-2 cellsPLA2GADAZLGDF3GPNMBDAZ2CALCAGDF15TDGF1GLI1DMRTB1ASCL2AICDALPLTHRBEGFL6HAND1HMX2
Genes (16): AICDA, ASCL2, CALCA, CRIPTO, DAZ2, DAZL, DMRTB1, EGFL6, GDF15, GDF3, GLI1, GPNMB, HAND1, HMX2, LPL, THRB
